Paper: PMC9549113
Source: Rummagene, which extracts columns of genes from supplementary tables. Genes are given as human symbols even where the study used another organism, and not in the table's order.

Column: Table2.XLSX-Sheet1-Gene
Caption: Click here for additional data file
Genes (921): ABAT, ABCB1, ABCC1, ABCC9, ABCG2, ABL1, ACE, ACE2, ACHE, ACP1, ACP3, ADA, ADAM10, ADAM12, ADAM17, ADAM9, ADAMTS1, ADAMTS4, ADAMTS5, ADH1A, ADH1B, ADH1C, ADH7, ADK, ADORA1, ADORA2A, ADORA2B, ADORA3, ADRA1A, ADRA1B, ADRA1D, ADRA2A, ADRA2B, ADRA2C, ADRB1, ADRB2, ADRB3, AGTR1, AHCY, AHR, AKR1A1, AKR1B1, AKR1B10, AKR1C1, AKR1C2, AKR1C3, AKR1C4, AKT1, AKT2, ALB, ALDH1A1, ALDH2, ALDH3A1, ALK, ALOX12, ALOX15, ALOX5, ALOX5AP, ALPG, ALPL, AMD1, AMPD3, AMY1A, AMY2A, ANPEP, AOC2, AOC3, APEX1, APH1A, APH1B, APP, AR, ARG1, ASAH1, ATP12A, ATP2A1, ATP4A, ATP4B, ATR, AURKA, AURKB, AVPR2, AXL, BACE1, BAZ2A, BAZ2B, BBOX1, BCAT2, BCHE, BCL2, BCL2L1, BIRC2, BIRC3, BLK, BLM, BMP1, BMX, BRAF, BRD2, BRD4, BRD9, BRPF1, BTK, CA1, CA12, CA13, CA14, CA2, CA3, CA4, CA5A, CA5B, CA6, CA7, CA9, CACNA1B, CACNA1C, CACNA1H, CACNA2D1, CALM1, CAMK2B, CAPN1, CAPN2, CAPNS1, CARM1, CASP1, CASP3, CASP7, CBFB, CBR1, CCNA1, CCNA2, CCNB1, CCNB2, CCNB3, CCNC, CCND1, CCND2, CCND3, CCNE1, CCNE2, CCNT1, CCR1, CCR2, CCR3, CCR5, CCR8, CD38, CD81, CDA, CDC25A, CDC25B, CDC25C, CDC45, CDC7, CDK1, CDK2, CDK3, CDK4, CDK5, CDK5R1, CDK6, CDK8, CDK9, CELA1, CES1, CES2, CFD, CFTR, CHEK1, CHEK2, CHRM1, CHRM2, CHRM3, CHRM4, CHRM5, CHRNA3, CHRNA4, CHRNA7, CHRNB2, CHRNB4, CHUK, CILK1, CISD1, CLK1, CLK2, CLK3, CLK4, CNR1, CNR2, COMT, COQ8B, CPA1, CPA3, CPB1, CPT1A, CREBBP, CRHR1, CSF1R, CSK, CSNK1A1, CSNK1D, CSNK1E, CSNK1G1, CSNK1G2, CSNK2A1, CSNK2A2, CTRB1, CTRC, CTSA, CTSB, CTSC, CTSD, CTSF, CTSG, CTSH, CTSK, CTSL, CTSS, CTSV, CX3CR1, CXCL8, CXCR1, CXCR2, CXCR3, CYP11B1, CYP11B2, CYP17A1, CYP19A1, CYP1A1, CYP1A2, CYP1B1, CYP24A1, CYP26A1, CYP26B1, CYP2A6, CYP2C19, CYP2C9, CYP3A4, CYP51A1, DAO, DAPK1, DAPK3, DBF4, DBH, DCTPP1, DDO, DGAT1, DHCR7, DHFR, DHODH, DNASE1L3, DNM1, DNMT1, DNMT3A, DNMT3B, DNTT, DOT1L, DPP4, DPP7, DPP8, DPP9, DRD1, DRD2, DRD3, DRD4, DRD5, DUSP3, DYRK1A, DYRK1B, DYRK2, DYRK3, ECE1, EDNRA, EDNRB, EGFR, EGLN1, EGLN3, EHMT1, EHMT2, EIF2AK2, EIF4A1, ELANE, ENPP2, EP300, EPAS1, EPHA1, EPHA2, EPHA3, EPHA4, EPHA5, EPHA6, EPHA7, EPHA8, EPHB1, EPHB2, EPHB3, EPHB4, EPHX1, EPHX2, ERBB2, ERBB4, ERN1, ESR1, ESR2, ESRRA, ESRRB, ESRRG, EZH1, EZH2, EZR, F10, F2, F2R, F2RL1, F2RL3, F3, FAAH, FABP1, FABP2, FABP3, FABP4, FABP5, FADS1, FAP, FASN, FBP1, FCER2, FDFT1, FDPS, FFAR1, FGFR1, FGR, FHIT, FKBP1A, FLT1, FLT3, FLT4, FNTA, FNTB, FOLH1, FOS, FOXO1, FPR2, FUCA1, FURIN, FUT7, FYN, G6PD, GAA, GABBR1, GABBR2, GABRA1, GABRA2, GABRA3, GABRA5, GABRA6, GABRB2, GABRB3, GABRG2, GABRR1, GALR3, GAPDH, GBA1, GCGR, GCK, GLI1, GLI2, GLO1, GLUL, GPBAR1, GPR35, GPR39, GPR55, GPR84, GPR88, GRIA1, GRIA2, GRIA4, GRIK1, GRIK2, GRIK3, GRIK5, GRIN1, GRIN2B, GRK1, GRK2, GRK6, GRK7, GRM1, GRM2, GRM3, GRM4, GRM5, GRM7, GRM8, GSK3B, GSR, GSTA1, GSTK1, GSTM1, GSTM2, GSTP1, GYS1, GZMB, HAO1, HCAR2, HCK, HCRTR1, HCRTR2, HDAC1, HDAC10, HDAC11, HDAC2, HDAC3, HDAC4, HDAC6, HDAC8, HGFAC, HIF1A, HIPK4, HK1, HK2, HLA-A, HLCS, HMGCR, HMOX1, HNF4A, HPGD, HPGDS, HPN, HPRT1, HRH1, HRH3, HRH4, HSD11B1, HSD11B2, HSD17B1, HSD17B14, HSD17B2, HSD17B3, HSP90AA1, HSP90AB1, HSP90B1, HSPA1A, HSPA5, HSPA8, HTR1A, HTR2A, HTR2B, HTR2C, HTR3A, HTR6, HTR7, HTT, HUNK, IARS1, ICAM1, ICMT, IDE, IDH1, IDO1, IGF1R, IKBKB, IL1B, IL6, IMPDH1, IMPDH2, INMT, INSR, IRAK4, ITGA2, ITGA2B, ITGAL, ITGAV, ITGB1, ITGB2, ITGB3, JAK1, JAK2, JAK3, JUN, KARS1, KAT2B, KCNA3, KCNA5, KCNE1, KCNH2, KCNJ11, KCNK2, KCNK3, KCNMA1, KCNN1, KCNN2, KCNN3, KCNQ1, KDM1A, KDM2A, KDM3A, KDM4A, KDM4B, KDM4C, KDM4D, KDM4E, KDM5A, KDM5B, KDM5C, KDM6B, KDR, KIF11, KIF20A, KISS1R, KIT, KLK1, KLK2, KLKB1, KMO, KMT2A, LAP3, LCK, LDHA, LDHB, LIMK2, LIPE, LNPEP, LRRK2, LTA4H, LTB4R, LYN, MALT1, MAOA, MAOB, MAP2K1, MAP2K3, MAP2K4, MAP3K13, MAP3K14, MAP3K15, MAP3K8, MAP4K4, MAPK1, MAPK10, MAPK11, MAPK14, MAPK3, MAPK8, MAPKAPK2, MAPT, MAST1, MB, MBD2, MC4R, MCL1, MDM2, MELK, MEN1, MET, METAP1, METAP2, MGLL, MIF, MKNK1, MME, MMP1, MMP12, MMP13, MMP14, MMP15, MMP16, MMP2, MMP26, MMP3, MMP7, MMP8, MMP9, MPEG1, MPG, MPI, MPO, MT-ND4, MTAP, MTNR1A, MTNR1B, MTOR, MYLK, NAAA, NAE1, NAMPT, NAT1, NCOR2, NCSTN, NEK1, NEK2, NEK6, NFE2L2, NLRP3, NOS1, NOS2, NOS3, NOTUM, NOX4, NPBWR1, NPC1L1, NPY5R, NQO1, NQO2, NR1H2, NR1H3, NR1H4, NR1I2, NR1I3, NR3C1, NR3C2, NR4A1, NTRK1, NTRK2, NTSR1, NUAK1, NUDT1, ODC1, OGA, OPRD1, OPRK1, OPRL1, OPRM1, OXER1, OXSR1, OXTR, P2RX3, P2RX7, P2RY1, P2RY11, P4HTM, PABPC1, PAM, PAOX, PARG, PARP1, PARP10, PARP15, PARP2, PARP3, PCSK6, PCSK7, PDCD4, PDE10A, PDE11A, PDE2A, PDE3A, PDE3B, PDE4A, PDE4B, PDE4C, PDE4D, PDE5A, PDE7A, PDE7B, PDE9A, PDF, PDK1, PEPD, PFKFB3, PGC, PGF, PGGT1B, PGR, PHF8, PI4KB, PIK3C2G, PIK3CA, PIK3CB, PIK3CD, PIK3CG, PIK3R1, PIM1, PIM2, PIM3, PIP4K2C, PIP5K1C, PKN1, PLA2G10, PLA2G1B, PLA2G2A, PLA2G4B, PLA2G5, PLA2G6, PLA2G7, PLAA, PLAU, PLAUR, PLCD1, PLEC, PLG, PLK1, PNMT, PNP, POLA1, POLB, PPARA, PPARD, PPARG, PPIA, PPP1CA, PPP2CA, PPP5C, PRCP, PREP, PRKACA, PRKCA, PRKCB, PRKCD, PRKCE, PRKCG, PRKCH, PRKCQ, PRKCZ, PRKD1, PRKD3, PRKDC, PRMT1, PRMT7, PRP4K, PRSS1, PSEN1, PSEN2, PSENEN, PSMB1, PSMB5, PTAFR, PTGDR, PTGDR2, PTGER1, PTGER2, PTGER3, PTGES, PTGFR, PTGS1, PTGS2, PTK2, PTK2B, PTK6, PTPN1, PTPN2, PTPN22, PTPN6, PTPN7, PTPRC, PTPRF, PTPRG, PTPRS, PYGL, PYGM, QPCT, RAF1, RAPGEF4, RARA, RARB, RARG, RARS1, RASGRP3, RBBP9, RBP4, RELA, REN, RET, RGS4, RGS8, RIPK2, RNPEP, ROCK1, ROCK2, RORA, RORB, RORC, RPA1, RPS6KA1, RPS6KA2, RPS6KA3, RPS6KA5, RPS6KB1, RXRA, RXRB, RXRG, S1PR1, S1PR3, S1PR4, S1PR5, SAE1, SBK1, SCD, SCN10A, SCN2A, SCN5A, SCN9A, SELE, SERPINA6, SERPINE1, SETD2, SETD7, SETDB1, SF3B3, SHBG, SHH, SIGMAR1, SIRT1, SIRT2, SIRT3, SLC16A1, SLC16A3, SLC1A1, SLC22A12, SLC22A6, SLC28A2, SLC29A1, SLC47A1, SLC5A1, SLC5A2, SLC6A1, SLC6A11, SLC6A12, SLC6A13, SLC6A2, SLC6A3, SLC6A4, SLC6A9, SLC9A1, SLCO1B1, SMO, SMS, SMYD2, SNCA, SNRK, SORT1, SPHK2, SQLE, SRC, SRD5A1, SRD5A2, SREBF2, SRM, ST14, ST6GAL1, STAT3, STAT6, STK38, STK39, SUV39H1, SYK, TAAR1, TACR1, TACR2, TACR3, TAS1R1, TAS1R3, TAS2R31, TBXA2R, TBXAS1, TEK, TERT, TGFBR1, TGM2, THRA, THRB, TKT, TLR4, TLR9, TMPRSS6, TNF, TNFRSF10A, TNKS, TNKS2, TNNC1, TNNI3, TNNI3K, TNNT2, TOP1, TOP2A, TPSAB1, TRAP1, TREH, TRHR, TRIM24, TRPA1, TRPC3, TRPC6, TRPM6, TRPM8, TRPV1, TRPV3, TRPV4, TSPO, TTK, TTL, TTR, TUBB1, TUBB3, TXK, TYK2, TYMP, TYMS, TYR, TYRO3, UBA2, UGT2B7, UPP1, USP10, USP13, VAV1, VCAM1, VCP, VDR, VEGFA, WDR5, WEE1, XDH, XIAP, XPNPEP1, XPNPEP2, XPO1, YES1, YWHAG

Column: Table4.XLSX-Sheet1-bg_annotation_InputName
Caption: Click here for additional data file
Genes (37): ABCG2, ADAMTS4, ALOX5, ALOX5AP, ANPEP, BLM, CCND1, CCR1, CD38, CTSC, CTSK, CX3CR1, EDNRA, EDNRB, ENPP2, EPHA3, EPHX2, F3, FAP, FURIN, HPGDS, KCNN3, KIT, MAP2K1, MAPK10, MME, NAMPT, PDE5A, PIM1, PLA2G2A, PNP, RGS4, RXRG, SERPINE1, SLC6A1, SNCA, STAT3

Column: Table4.XLSX-Sheet1-bg_annotation_Name; Table4.XLSX-Sheet1-name; Table4.XLSX-Sheet1-shared_name
Caption: Click here for additional data file
Genes (1251): A1BG, ABCB1, ABCC6, ABCE1, ABCG2, ABHD17A, ABL1, ABL2, ACAN, ACTA1, ACTB, ACTN4, ADA, ADAM10, ADAM19, ADAMTS1, ADAMTS4, ADAP2, ADCYAP1, ADM, ADORA2A, ADRB2, ADSL, AGT, AJUBA, AKAP17A, AKAP8, AKT1, AKT2, ALDH3A2, ALK, ALOX12, ALOX5, ALOX5AP, AMBP, ANKMY2, ANPEP, ANXA6, AP1B1, AP2M1, APC, APEX1, APLP1, APP, AR, ARAF, ARFIP1, ARFIP2, ARHGAP15, ARID4A, ARID4B, ARIH1, ARK2N, ARL1, ARL5B, ARMC10, ARMC9, ARPP19, ARRB1, ARRB2, ARRDC3, ASS1, ASXL1, ATF2, ATF3, ATM, ATP12A, ATP2B1, ATP5MF, ATR, ATRX, AURKA, AZU1, BACE1, BAD, BAG5, BAG6, BANP, BATF3, BAX, BCAN, BCAR3, BCAS3, BCKDK, BCL2L1, BCL2L11, BCL3, BCR, BDH2, BEND7, BHLHE40, BICD1, BIRC6, BLK, BLM, BLNK, BLVRA, BMPR1A, BMX, BRAF, BRAP, BRCA1, BRD4, BRINP1, BRIP1, BRWD1, BTD, BTK, BTRC, BUB1, CA8, CACNG2, CALR, CAMK1, CAMK2B, CAMK2G, CAND1, CAPN1, CAPNS1, CARD11, CASP3, CASP8, CASP9, CAV1, CBL, CBLB, CBX1, CBX3, CBX4, CCDC87, CCDC90B, CCL1, CCL14, CCL15, CCL16, CCL2, CCL23, CCL26, CCL3, CCL3L1, CCL3L3, CCL4, CCL4L1, CCL5, CCL7, CCL8, CCND1, CCNDBP1, CCR1, CCR5, CCT2, CCT3, CCT6B, CCT7, CD247, CD38, CD3E, CD4, CD44, CD63, CD81, CD9, CDC14B, CDC20, CDC25A, CDC27, CDC34, CDC42EP2, CDC42EP3, CDC42SE1, CDH1, CDH13, CDK1, CDK2, CDK4, CDK5, CDK5RAP3, CDK6, CDK8, CDK9, CDKN1A, CDKN1B, CDKN1C, CDKN2A, CDKN2C, CEACAM21, CEBPB, CEBPZ, CENPS, CENPS-CORT, CENPX, CEP120, CEP290, CEP295, CEP43, CEP57L1, CEP63, CEP70, CGRRF1, CHAF1A, CHEK1, CHGB, CHMP5, CHRM3, CHTF18, CISH, CKS1B, CLEC4M, CLIC1, CLTC, CMBL, CNDP2, CNMD, COL23A1, COL25A1, COL7A1, COPB1, COPB2, COPS5, CORO1A, CORO1C, CORO7, COTL1, CPNE1, CPNE4, CPSF6, CREB3, CREBBP, CRELD2, CRK, CRKL, CRMP1, CRYAB, CSF2RA, CSF2RB, CSF3R, CSNK1A1, CSNK1D, CSNK2A1, CSNK2A2, CSNK2A3, CSNK2B, CST7, CTNNA1, CTNNB1, CTNND1, CTR9, CTSA, CTSC, CTSD, CTSK, CTSL, CTSV, CUL1, CUL3, CUL5, CUL7, CX3CL1, CX3CR1, CXCR4, CYCS, DAD1, DAPK3, DAXX, DBN1, DCAF4, DCK, DCN, DCP1A, DCP1B, DDA1, DDX19B, DDX5, DDX56, DDX6, DERA, DGUOK, DHCR24, DICER1, DIRAS3, DMTF1, DMTN, DNAAF2, DNAJB1, DNAJB11, DNAJB12, DNM2, DNMT1, DOCK7, DOK1, DOK2, DOK3, DPP4, DSG3, DTNA, DUSP1, DUSP10, DUSP16, DYNC1H1, DYNLL1, DYNLT1, DYRK1A, EBP, ECH1, ECHDC1, ECHS1, EDA, EDC3, EDN1, EDN2, EDN3, EDNRA, EDNRB, EEF1A1, EFNA1, EFNA2, EFNA3, EFNA4, EFNA5, EFNB1, EFNB2, EFTUD2, EGFR, EIF2AK2, EIF3G, EIF4A3, ELANE, ELK1, ELP2, ENC1, ENO2, ENPP2, ENSA, EP300, EPB41, EPHA2, EPHA3, EPHA5, EPHA7, EPHX2, EPOR, ERBB2, ERBB3, ERBIN, ERLIN2, ESR1, EXO1, EZH2, EZR, F10, F2, F2RL1, F3, F7, FAAH, FAAP100, FAHD1, FAM117B, FAM234A, FAN1, FANCA, FANCB, FANCC, FANCD2, FANCG, FANCM, FAP, FBXO31, FBXO4, FBXO6, FBXW11, FBXW7, FBXW8, FCGR3A, FECH, FEN1, FER, FES, FGFR1, FGFR2, FGFR3, FGFR4, FGR, FH, FHL2, FKBP4, FLNA, FLNC, FLOT2, FLT1, FMR1, FN1, FOLH1, FOXM1, FOXO3, FOXP1, FRK, FSD1, FTL, FURIN, FXR1, FXR2, FYN, FZD2, FZR1, G3BP1, GABARAPL1, GABBR1, GADD45A, GADD45GIP1, GAP43, GAPDH, GAST, GATA1, GATA2, GBA1, GCG, GCH1, GGT1, GHR, GHRH, GIP, GLO1, GMPS, GNA11, GNA13, GNA14, GNAI1, GNAI2, GNAO1, GNAQ, GNB2, GNG10, GNL3, GOLT1B, GORASP2, GRAP, GRAP2, GRB10, GRB2, GRB7, GRK1, GRK2, GRK5, GRK6, GSK3B, GSR, GSTCD, GTF2I, GTF3C1, H2AC11, H2AC13, H2AC15, H2AC16, H2AC17, H2AX, H3-4, H3C13, H3C14, H3C15, HAX1, HCK, HDAC1, HDAC2, HDAC3, HDAC7, HDAC8, HDAC9, HECW2, HERC5, HERPUD1, HES1, HES5, HESX1, HEXIM2, HHIPL2, HIC1, HIF1A, HIVEP1, HK3, HLA-B, HLA-DRA, HNF1A, HNRNPA1, HNRNPD, HNRNPH1, HNRNPK, HNRNPM, HOXC11, HOXD4, HP, HPGDS, HPRT1, HPS5, HSD17B4, HSH2D, HSP90AA1, HSP90AB1, HSP90B1, HSPA1A, HSPA1B, HSPA1L, HSPA4, HSPA8, HSPB1, HSPB2, HSPB6, HSPB8, HTT, HUWE1, IARS1, IDE, IFI27, IFITM3, IFNAR1, IFNAR2, IGF1R, IGFBP3, IGFBP5, IKBKE, IL1RAP, IL22RA1, IL23R, IL2RA, IL2RB, IL6R, IL6ST, IL7R, ILF3, IMPDH2, INPP5D, INSM1, IQGAP1, IRAG1, IRAK1, IRAK2, IRF3, ITGA4, ITGAV, ITGB3, ITGB3BP, ITGB4, ITM2C, ITPR1, IVNS1ABP, JAK1, JAK2, JAK3, JOSD2, JUN, JUND, KAT2B, KAT5, KBTBD3, KCNN3, KDM1A, KHDRBS1, KIAA1191, KIAA1549, KIF26A, KIF27, KIT, KITLG, KLC1, KLF15, KLF6, KLK2, KLK6, KLK7, KLK9, KNG1, KPNA1, KPNA6, KRIT1, KRT10, KRT18, KRTAP10-7, KSR1, KSR2, LAMB2, LAMP2, LAMTOR1, LAMTOR2, LAMTOR3, LAMTOR4, LASP1, LCK, LCMT2, LDHA, LENG1, LEPR, LIG4, LMBR1, LMNA, LMO2, LONP1, LPAR1, LPL, LRIF1, LRP1, LRP1B, LRP2, LRRFIP2, LRRK2, LRSAM1, LSP1, LTC4S, LUC7L2, LYN, MAD1L1, MAGOH, MAP1B, MAP1LC3A, MAP2K1, MAP2K2, MAP2K4, MAP3K1, MAP3K11, MAP3K13, MAP3K4, MAP3K7, MAP3K8, MAP4, MAPK1, MAPK10, MAPK11, MAPK14, MAPK3, MAPK8, MAPK8IP1, MAPK8IP2, MAPK8IP3, MAPK9, MAPKAPK2, MAPKBP1, MAPT, MARK3, MATK, MAX, MCC, MCL1, MCM10, MCM2, MCM3, MCM3AP, MCM5, MCM6, MCM7, MCRS1, MDM2, MEF2D, MELTF, MEOX1, MET, MIB1, MLH1, MLH3, MME, MMP14, MMP3, MNDA, MORC4, MPDZ, MPPED2, MPZL1, MRE11, MRPL44, MRPS25, MRPS31, MSH2, MSH6, MSN, MSRB1, MST1R, MSTN, MT-CO1, MT-CO3, MT-ND1, MT2A, MTAP, MTDH, MTHFD1, MTOR, MTREX, MTX1, MVD, MVP, MX1, MYBL2, MYC, MYH9, MYO5C, MYOD1, NACAD, NADK2, NAGPA, NAMPT, NAPRT, NBN, NCALD, NCBP1, NCBP2, NCK1, NCK2, NCOA1, NCOA3, NCOA6, NCOR2, NDFIP1, NDRG1, NDUFA10, NDUFA13, NDUFA9, NDUFB4, NDUFB6, NDUFV1, NEDD4, NEDD4L, NEK11, NEUROD1, NFATC1, NFE2L2, NFKB1, NFKB2, NFKBIZ, NHERF1, NHLH1, NIF3L1, NIPSNAP2, NIPSNAP3A, NLK, NMI, NNT, NOLC1, NOS1AP, NOS2, NOS3, NOTCH1, NPDC1, NPPA, NPPB, NPPC, NPY, NR0B2, NR1H2, NR1H3, NR1H4, NR1I2, NR3C1, NR4A1, NRF1, NTRK1, NUCKS1, NUFIP1, NUFIP2, NUMA1, NUTM1, NXPH2, NXT2, ODC1, OGDHL, OPA1, ORC4, ORM1, P3H1, P4HB, PACS1, PAFAH1B2, PAG1, PAK1, PAK3, PAQR7, PARK7, PARP1, PARVA, PATJ, PAXIP1, PCBD2, PCDH7, PCNA, PDE4DIP, PDE5A, PDGFA, PDGFRA, PDGFRB, PDGFRL, PDIA3, PDIA5, PDLIM5, PEBP1, PEBP4, PECAM1, PELP1, PEPD, PEX5, PFDN2, PGR, PHB1, PHB2, PIAS3, PIK3CA, PIK3CB, PIK3CG, PIK3R1, PIK3R2, PIK3R3, PIM1, PIN1, PINK1, PKMYT1, PLA2G1B, PLA2G2A, PLA2G4A, PLA2R1, PLAT, PLAU, PLAUR, PLCB1, PLCB2, PLCE1, PLCG1, PLCG2, PLD1, PLG, PLIN2, PLIN3, PLK1, PLK2, PLK3, PLP2, PMCH, PML, PNO1, PNP, POC5, POLR1B, POLR2H, POLR2L, POTEI, PPARA, PPARD, PPARG, PPIL3, PPME1, PPP1CA, PPP1CB, PPP1CC, PPP2CA, PPP2R1B, PPP2R5B, PPP3R2, PRB4, PRDX1, PRDX2, PRDX3, PRKACA, PRKCA, PRKCB, PRKCD, PRKCE, PRKCI, PRKCZ, PRKG1, PRKN, PRMT5, PRPF19, PRSS1, PSAP, PSAT1, PSMA3, PSMA6, PSMB1, PSMC3, PSMD10, PSMD3, PSMD5, PSMD7, PSME3IP1, PSMG3, PTAFR, PTK2, PTK2B, PTK6, PTMA, PTPN1, PTPN11, PTPN12, PTPN2, PTPN6, PTPRJ, PTPRO, PTPRT, PTPRU, PUDP, PUS7, PWP1, PXMP2, PYY, RAB13, RAB1A, RAB3A, RAB5A, RAB7A, RAB8A, RABAC1, RABEP1, RABGAP1, RAC1, RACK1, RAD50, RAD51, RAD51D, RAF1, RALA, RALGDS, RANBP9, RAP2B, RARA, RARB, RARG, RASA1, RB1, RBL1, RBL2, RBM18, RBM33, RBM39, RBM4, RBM48, RBM8A, RBX1, RDX, REL, RELA, RET, REV3L, RFC1, RGPD5, RGPD6, RGS4, RIF1, RMI1, RMI2, RNF10, RNF8, RP2, RPA1, RPA2, RPA3, RPAP2, RPE, RPL11, RPL30, RPS10, RPS19, RPS23, RPS27, RPS27A, RPS6KA2, RPS6KA4, RPS6KA5, RPS9, RRAS2, RREB1, RUFY1, RUFY2, RUNX1, RUNX2, RUVBL1, RUVBL2, RXRG, SACK1F, SAE1, SAP30BP, SBDS, SCAF11, SDF4, SENP6, SENP8, SERPINA1, SERPINA3, SERPINB13, SERPINB3, SERPINE1, SETD7, SF3B2, SFN, SGO1, SGSM3, SGTA, SGTB, SH2B1, SH2B2, SH2B3, SH2D1A, SH2D1B, SH2D2A, SH2D3C, SH3BP2, SH3BP5, SH3KBP1, SHB, SHC1, SHC2, SHC3, SHC4, SHMT1, SIAH1, SIAH2, SIN3A, SIRT1, SIRT7, SKA3, SKP1, SKP2, SLA2, SLC16A1, SLC25A5, SLC5A3, SLC6A1, SLC6A2, SLC6A3, SLC6A4, SMAD1, SMAD2, SMARCA4, SMC1A, SMU1, SNCA, SNCAIP, SNCB, SND1, SNRNP200, SNW1, SNX6, SOCS1, SOCS2, SOCS3, SOCS5, SOCS6, SOCS7, SORCS1, SORL1, SOX1, SP1, SPARC, SPRED1, SPRED2, SPRY1, SPTBN1, SQSTM1, SRC, SRF, SRI, SRPK1, SRPX2, SRRM1, SRRT, SRSF11, SRSF4, SS18L1, SSB, SSR4, STAP1, STAP2, STAT1, STAT2, STAT3, STAT4, STAT5A, STAT5B, STAT6, STK11, STMN1, STMN2, STOM, STUB1, STX12, STX1A, SULT2A1, SUMO1, SUMO2, SUMO3, SUMO4, SUPT20H, SYCE1, SYK, SYN1, SYNGR2, SYNPO, TAC1, TAF1, TAF7, TASOR2, TBC1D15, TBC1D16, TBC1D2, TBCD, TCEAL1, TCTN1, TDG, TDRD7, TEC, TEP1, TERF1, TERF2, TFAM, TFB2M, TFPT, TGFBR2, TGFBRAP1, TGM1, TGOLN2, TGS1, TH, THOC2, THRA, THRB, THY1, TIRAP, TLR2, TM4SF1, TM4SF19, TM9SF1, TM9SF4, TMEM109, TMEM177, TMEM231, TMEM25, TMT1A, TNFSF13, TNIP1, TNPO1, TNS1, TNS2, TNS3, TOP2A, TOP3A, TOPBP1, TOR1A, TP53, TP53BP1, TP73, TPPP, TPST1, TPST2, TRAF3, TRAF6, TRAPPC4, TRIB1, TRIB3, TRIM28, TRIM49, TRIP10, TRMO, TRPV5, TSC2, TSHR, TSLP, TSTD2, TUBA1A, TUBA1B, TUBB, TUBB1, TUBB8, TUBG1, TWIST1, TXK, TXN, U2AF2, UBA2, UBAC2, UBB, UBC, UBE2I, UBE2L6, UBQLN1, UBQLN4, UBTF, UCHL1, UCHL3, UCHL5, UHRF2, UIMC1, UNC119, UPF2, UQCRC2, USP15, USP2, USP20, USP22, USP28, USP4, USP47, USP5, USP7, USP8, USP9X, UTRN, VAV1, VAV3, VCAN, VCP, VDAC1, VDAC2, VDR, VIM, VIP, VIRMA, VKORC1L1, VPS11, VPS39, VRK2, VTN, VWF, WDFY3, WDR62, WDR77, WDR83, WNK1, WRN, XPO1, XRCC2, XRCC5, XRN2, YAP1, YES1, YTHDC1, YWHAB, YWHAE, YWHAH, YWHAQ, YWHAZ, ZAP70, ZBTB1, ZBTB16, ZCCHC8, ZFHX3, ZFPM2, ZHX1, ZMPSTE24, ZNF148, ZNF277, ZNF281, ZNF467, ZNF510, ZNF557, ZNF829, ZNRD2, ZP3, ZP4

Column: Table1.XLSX-IHDvsControl-id
Caption: Click here for additional data file
Genes (404): ABCA10, ABCG2, ABHD18, ABRA, ADAMTS15, ADAMTS4, ADAMTS9, ADAMTSL1, ADGRD1, ADGRL3, ALOX5, ALOX5AP, ANGPTL4, ANKRD2, ANKRD29, ANKRD34C, ANOS1, ANPEP, ANTXR1, AOX1, APBB3, APLNR, AQP3, AREG, ARG2, ARRDC3, ARRDC4, ASB14, ASPN, ATP1A1, ATP1B3, ATRNL1, BCL3, BCL6, BCL9L, BEX1, BLM, BMAL1, BMP4, BOC, BTN3A1, C10orf71, C16orf89, C1QB, C1QC, C1QTNF1, C1QTNF2, C1QTNF7, C1orf105, C1orf162, C3, C6, CADPS, CCDC3, CCDC80, CCL2, CCL5, CCND1, CCR1, CCT2, CD14, CD163, CD24, CD38, CD53, CD68, CDHR3, CFAP263, CGNL1, CHAC2, CHDH, CHI3L1, CHL1, CHRDL1, CHRDL2, CNN1, CNTN3, CPAMD8, CPE, CPM, CPQ, CREB5, CRHBP, CRISPLD1, CRISPLD2, CRYM, CSDC2, CTSC, CTSK, CX3CR1, CXCL10, CXCL12, CXCL14, CXCL9, CXCR4, CYBB, CYP4B1, CYP4Z1, DDX3Y, DDX60, DIO2, DOK5, DPT, DPYSL3, DSC1, DZIP3, ECM2, EDA2R, EDIL3, EDNRA, EDNRB, EEIG2, EGR1, EIF1AY, ENAM, ENPP2, EPHA3, EPHX2, ETNK2, ETNPPL, EXT1, F13A1, F3, F8, FAM216B, FAM81B, FAP, FAXDC2, FBXO32, FBXO40, FCER1G, FCGBP, FCGR2A, FCGR3A, FCN3, FGF1, FGF14, FLRT2, FMO4, FMO5, FMOD, FNDC1, FOSB, FPR1, FREM1, FRMD4B, FRZB, FURIN, FZD7, GABRE, GALNT15, GARNL3, GATM, GBP4, GFPT2, GGT5, GGTA1, GLT8D2, GNA14, GNMT, GPC6, GPRASP1, GPSM2, GRB14, GSTM5, GUCA1C, H2AC15, HAPLN1, HAS2, HBB, HERC6, HJV, HLA-DPB1, HLA-DQA1, HLTF, HMCN1, HMGCS2, HMOX2, HOPX, HPGDS, HSPA2, HTRA1, IFI30, IFI44, IFI44L, IFI6, IFIT1, IFIT2, IFIT3, IGSF10, IL18R1, IL1R1, IL1R2, IL33R, INSYN1, ISLR, ITGA5, ITGBL1, ITIH5, JCHAIN, JPH1, KCNMB2, KCNN3, KDM5D, KIAA0040, KIT, KLHL13, KLHL41, LAD1, LAMA4, LAPTM5, LCN10, LCN6, LIPH, LMCD1, LMO3, LPAR4, LPCAT3, LRRC10, LRRC14B, LRRC17, LRTM3, LTBP2, LTBP4, LUM, LYVE1, MAP2K1, MAPK10, MATN2, MEDAG, METTL24, MFAP4, MGST1, MID1IP1, MME, MNS1, MOXD1, MPP3, MRC1, MSR1, MSS51, MT1A, MT1M, MT1X, MX1, MXRA5, MYH10, MYH6, MYOC, MYOF, MYOT, NAMPT, NAP1L2, NAP1L3, NEB, NID1, NNMT, NPPA, NPR3, NPTX2, NREP, NRK, NT5DC2, NT5E, NTM, NUDT7, OAS1, OGDHL, OGN, OLFML1, OMD, OSMR, P2RY2, P3H2, PCDHB5, PCNT, PDE1A, PDE5A, PER3, PHLDA1, PHYHD1, PI15, PI16, PIK3IP1, PIM1, PLA2G2A, PLA2R1, PLCE1, PLEKHH2, PLEKHO1, PLIN2, PLP2, PLTP, PLXDC1, PNP, PODN, POGLUT1, POR, POSTN, PRDM1, PROM1, PTN, PTX3, PVR, RAB15, RAMP1, RARRES1, RASL11B, RETREG1, RGS4, RNASE2, RPS4Y1, RSAD2, RTL9, RXRG, S100A8, S100A9, SACK1B, SAMD12, SAMD9L, SAMHD1, SCGN, SCN2B, SCUBE2, SDSL, SEMA3D, SEMA4B, SEMA6B, SERPINA3, SERPINB8, SERPINE1, SESN3, SFRP1, SFRP2, SFRP4, SGPP2, SH3PXD2B, SHISA3, SIGLEC9, SLC11A1, SLC16A9, SLC22A5, SLC26A2, SLC27A6, SLC2A1, SLC36A4, SLC40A1, SLC6A1, SLC7A1, SLCO2A1, SLCO4A1, SLCO5A1, SLIT3, SLN, SMOC2, SNCA, SPHKAP, SPP1, ST6GALNAC3, STAT3, STAT4, STEAP3, STEAP4, SULF1, SULT1B1, SVEP1, TC2N, TEAD4, TENT5B, TGFB2, THBS1, THBS4, THY1, TIMP1, TIMP4, TLL2, TLR2, TMEM182, TMEM71, TMT1B, TMTC1, TNC, TPCN1, TRIM22, TTLL7, TUBA1C, TUBA3E, TXNRD1, UCHL1, UGT2B4, USP31, USP9Y, UTY, VSIG4, WNK3, WNT9A, XAF1, XIRP1, XRCC4, ZDHHC9, ZMAT1, ZNF483, ZNF676, ZNF844

Column: Table1.XLSX-DCMvsControl-id
Caption: Click here for additional data file
Genes (439): ABCA10, ABCG2, ABHD18, ADAMTS1, ADAMTS15, ADAMTS4, ADAMTS5, ADAMTS9, ADGRD1, ADGRL3, ADH1A, ADH1B, AEBP1, ALG3, ALOX5, ALOX5AP, ALPL, ANGPTL4, ANKMY2, ANKRD2, ANKRD29, ANKRD34C, ANOS1, ANPEP, ANTXR1, AOX1, AP3M2, APBB3, APLNR, AQP3, AQP4, AREG, ARG2, ARRDC3, ARRDC4, ASB14, ASPN, ATP1B3, ATP1B4, ATRNL1, BBS12, BCL3, BCL6, BEX1, BLM, BTN3A1, C10orf71, C16orf89, C1QB, C1QC, C1QTNF1, C1QTNF2, C1QTNF7, C1orf105, C1orf162, C3, C3AR1, C5AR1, C6, CA14, CA3, CADPS, CCDC141, CCDC3, CCDC80, CCL18, CCL2, CCL5, CCND1, CCR1, CD14, CD163, CD24, CD38, CD53, CD68, CDKN1A, CEBPB, CEBPD, CES1, CFAP263, CFAP61, CFAP70, CFH, CGNL1, CHAC2, CHDH, CHI3L1, CHL1, CHRDL1, CHRDL2, CNN1, CNTN3, COL12A1, COL15A1, COLQ, CPAMD8, CPE, CPM, CPNE5, CREB5, CRHBP, CRISPLD1, CRISPLD2, CRYM, CSDC2, CSRNP3, CTSC, CTSK, CX3CR1, CXCL10, CXCL12, CYBB, CYP2J2, CYP4B1, CYP4Z1, DDX3Y, DDX60, DHCR24, DHRS7C, DIO2, DOK5, DPT, DPYSL3, DSC1, DZIP3, ECM2, EDA2R, EDIL3, EDNRB, EIF1AY, ELL2, ENAM, EPHA3, EPHA7, EPHX2, ETNK2, ETNPPL, EXT1, F13A1, F2R, F2RL2, F3, FAP, FAXDC2, FBXO32, FBXO40, FCER1G, FCGBP, FCGR2A, FCN3, FGF1, FGF14, FGF7, FMO4, FMO5, FMOD, FNDC1, FOS, FPR1, FREM1, FRZB, FURIN, FZD7, GAB3, GABRA4, GABRB1, GADD45B, GALNT15, GARNL3, GATM, GBP4, GFPT2, GGT5, GLT8D2, GNA14, GNB3, GNMT, GPAT3, GPRASP1, GPSM2, GRB14, GSTM5, GUCA1C, GZMK, H2AZ1, HAPLN1, HAS2, HBB, HERC6, HJV, HLA-DPB1, HMCN1, HMGCS2, HMOX2, HOPX, HSPA2, HTR4, HTRA1, IFI30, IFI44L, IFIT2, IFIT3, IFITM2, IGSF10, IL18R1, IL1R1, IL1R2, IL33R, INSYN1, IRX6, ISLR, ITGA5, ITGBL1, ITIH5, JAK2, JPH1, KCND3, KCNMB2, KCNN3, KDM5D, KIAA0040, KLF15, KLHL13, KLHL41, KPNA2, LAD1, LAMA4, LAPTM5, LCN10, LCN6, LDLR, LIPH, LMCD1, LPAR4, LPCAT3, LRRC10, LRRC17, LRRC8A, LRTM3, LTBP2, LTBP4, LUM, LYVE1, MAP2K1, MAP3K6, MAPK10, MATN2, MEDAG, MEOX2, METTL24, MFAP4, MGST1, MID1, MID1IP1, MME, MNS1, MOXD1, MPP3, MRC1, MSR1, MSS51, MT1A, MT1M, MT1X, MTHFD2, MXRA5, MYBL1, MYC, MYH10, MYH6, MYOC, MYOT, NALF2, NAMPT, NAP1L2, NAP1L3, NEB, NID1, NNMT, NPPA, NPR3, NPTX2, NQO1, NR4A2, NREP, NRK, NT5DC2, NT5DC3, NT5E, NTM, NUDT7, OGDHL, OGN, OLFML1, OMD, OSMR, P3H2, PAPSS2, PCCB, PCDHB5, PDE1A, PDE5A, PDE8B, PHLDA1, PHLDB2, PHYHD1, PI15, PI16, PIK3IP1, PIM1, PLA2G2A, PLCE1, PLEKHH2, PLIN2, PLP2, PLTP, PLXDC1, PNP, PODN, POGLUT1, POSTN, PPM1K, PPP1R3C, PROM1, PTN, PTX3, PVR, RANBP17, RARRES1, RASL11B, RETREG1, RGS4, RNASE2, RNF157, RPGR, RPS4Y1, RSAD2, RTL3, RXRG, S100A12, S100A8, S100A9, SACK1B, SAMD12, SAMD9L, SAMHD1, SAT1, SCGN, SCN2B, SCN7A, SCUBE2, SDSL, SEMA4B, SERPINA3, SERPINB8, SERPINE1, SERPINE2, SESN3, SEZ6L, SFRP1, SFRP4, SGPP2, SH3PXD2B, SHISA3, SIGLEC9, SLA, SLC11A1, SLC16A9, SLC1A5, SLC25A18, SLC27A6, SLC2A1, SLC36A4, SLC40A1, SLC6A1, SLC7A1, SLC7A8, SLCO2A1, SLCO4A1, SLN, SMOC2, SNCA, SOCS3, SPHKAP, SPP1, SRGN, ST6GALNAC3, STAT3, STAT4, STEAP3, STEAP4, STK38L, SULF1, SULT1B1, SVEP1, TCN2, TEAD4, TENT5B, TGFB2, THBS1, THBS4, TIMP1, TIMP4, TLL2, TLR2, TMEM182, TMEM71, TMT1B, TMTC1, TNC, TNNI1, TNNT1, TNNT3, TPCN1, TRIL, TSPAN9, TTLL7, TUBA1C, TUBA3E, TXNRD1, UCHL1, USP31, USP9Y, UTY, VAT1L, VSIG4, WASF1, WNK3, WNT9A, XAF1, XRCC4, ZDHHC9, ZFP36, ZMAT1, ZNF483, ZNF536, ZNF676, ZNF844
